Paper: PMC11129943
Source: Rummagene, which extracts columns of genes from supplementary tables. Genes are given as human symbols even where the study used another organism, and not in the table's order.

Column: 41366_2024_1476_MOESM1_ESM.xlsx-Supplementary_table_1-Gene_Symbol
Genes (80): ADCY3 AFF4 ALMS1 ARL14EP ARL6 ATXN2 BBIP1 BBS1 BBS10 BBS12 BBS2 BBS4 BBS5 BBS7 BBS9 BDNF CADM2 CARTPT CEP19 CEP290 COA3 CPE DNAAF1 DYRK1B FAAH FOXA3 GHSR GNAS HDAC8 IFT27 IGSF1 INPP5E KSR2 LEP LEPR LRP2 LZTFL1 MAGEL2 MANF MBD5 MC3R MC4R MCHR1 MGLL MKKS MKS1 MRAP2 MYT1L NPY2R NPY4R NR0B2 NTRK2 NUCB2 PCSK1 PHF6 POGZ POMC POU3F2 PPARG PTEN RAB23 RAI1 RBMX SDCCAG8 SETD2 SH2B1 SIM1 SLC35D3 TAOK2 TBX3 THRA TMEM18 TRIM32 TTC8 TUB UCP1 UCP3 VPS13B WDPCP WNT10B
